Paper: PMC10840020
Source: Rummagene, which extracts columns of genes from supplementary tables. Genes are given as human symbols even where the study used another organism, and not in the table's order.

Column: CTM2-14-e1572-s001.docx-1-Antigen
Genes (19): IL7R PKM CD19 SLC2A1 CD36 IL10 TNF IL17A CD8A NCAM1 CD14 IL3RA CD4 CEACAM8 TBX21 GLUD1 PTPRC CCR6 CCR7

Column: CTM2-14-e1572-s001.docx-2-Antigen
Genes (18): CEACAM8 TNF SELL CXCR4 NCAM1 IL4 CD101 IL10 CD34 IL3RA FUT4 KIT PTPRC CD38 CD86 CD33 CD14 MME
